Source: Rummagene, which extracts columns of genes from supplementary tables. Genes are given as human symbols even where the study used another organism, and not in the table's order.

Genes (133): RAC1, CLEC16A, MAP3K8, TNNC2, KRAS, MYH3, WHRN, SEPTIN1, CDK11A, CDK8, IP6K3, LCP1, STK32B, ADD1, BUB1B, CAMK2A, ATR, ILK, SLC20A1, SEPTIN5, RBKS, NTRK3, LRRK2, WNK1, CORO2B, GAS2, GALK2, STK17B, DLG5, SRPK2, DBN1, MPP1, CLIC5, PARK7, MTCL2, PHKG2, AK7, CERK, SPTBN2, ROCK1, RFK, BAIAP2, TAF5, ECT2, CDC37, PFKFB2, CAPZA2, MYL1, CEP72, ACTN2, RSKR, VAV3, CDK18, SEPTIN8, PRKAR2B, F2R, MAP4K2, JAK3, ESPN, MYRIP, SLC39A1, UACA, WAS, PRKAR2A, VCL, ROCK2, MYL12B, MYO1F, CAMKK1, PDLIM5, MKNK2, CKM, WEE1, MYH9, ACTN4, SEPTIN9, PDZD2, BUB1, ABRA, CDC42BPA, RETREG2, CLCN2, PCK1, RAC2, KCNJ15, PALLD, VAV2, STYK1, C1orf74, MYO1G, PIM2, KCNE3, PDGFRA, MYH1, PRKCD, MYH7B, PFN1, CHRM3, CEP120, DIAPH1, PKN2, PCK2, DLG4, SOS2, MAP3K2, MTOR, TRIO, FERMT3, PIK3CB, DNAJA3, MYH7, MYO3B, EZR, NUAK1, NF2, BCAR1, TMEM63B, AK1, FGF2, MAPK6, PINK1, AMOT, PLEKHA7, FSCN1, SLC33A1, GNA13, SKA1, MYL9, TMEM170A, PRKCG, PIP4K2A, MYBPC1, SORBS1
Column: 41467_2017_1147_MOESM4_ESM.xlsx-SupplmentaryData-2-Supplementary_Data_2_Primary_hits; 41467_2017_1147_MOESM5_ESM.xlsx-SupplementaryData-3-Supplementary_Data_3_Results_and_summary_of_the_secondary_screen
Caption: significantly decreased or increased mitotic rounding force compared to control cells by > ± **2**  Supplementary Data 2

Genes (133): VAV2, FGF2, MYL12B, ABRA, CAPZA2, DIAPH1, RAC2, MYL1, DNAJA3, PFKFB2, PHKG2, EZR, CDK11A, CDC37, AK7, NTRK3, WEE1, CAMK2A, FSCN1, SLC20A1, PIM2, DLG4, WHRN, TAF5, CDC42BPA, PRKAR2B, RBKS, MKNK2, PIP4K2A, PRKAR2A, SRPK2, ROCK1, MPP1, SEPTIN5, TRIO, CEP72, KRAS, SORBS1, MYRIP, BAIAP2, F2R, KCNE3, VAV3, GALK2, FERMT3, MTOR, ACTN2, NF2, MYH7B, CAMKK1, CHRM3, SOS2, MYO3B, RFK, LRRK2, SLC39A1, GNA13, C1orf74, CLIC5, RAC1, CYFIP1, JAK3, CORO2B, DBN1, PCK2, STYK1, ACTN4, RETREG2, STK17B, CLCN2, MYO1F, TMEM63B, BCAR1, MTCL2, MAP3K8, PLEKHA7, ADD1, BUB1, PIK3CB, CDK8, SPTBN2, MAP3K2, STK32B, LCP1, SEPTIN9, UACA, WAS, MYH7, ECT2, VCL, CLEC16A, MYH3, CERK, MYBPC1, PDZD2, NUAK1, ILK, PCK1, SKA1, AMOT, TNNC2, ROCK2, PDGFRA, AK1, SEPTIN8, MYH1, PKN2, PRKCD, PINK1, CDK18, GAS2, ESPN, DLG5, WNK1, CEP120, MYL9, SLC33A1, MAPK6, SEPTIN1, BUB1B, KCNJ15, RSKR, ATR, TMEM170A, IP6K3, PRKCG, MYO1G, PDLIM5, CKM, PALLD, PFN1, MYH9, MAP4K2
Column: 41467_2017_1147_MOESM4_ESM.xlsx-SupplmentaryData-2-Unnamed_1
Caption: significantly decreased or increased mitotic rounding force compared to control cells by > ± **2**  Supplementary Data 2

Genes (6): MTCL2, MTOR, EZR, PIP4K2A, IP6K3, CDK18
Column: 41467_2017_1147_MOESM4_ESM.xlsx-SupplmentaryData-2-Unnamed_2
Caption: significantly decreased or increased mitotic rounding force compared to control cells by > ± **2**  Supplementary Data 2

Genes (48): CHRM3, FGF2, RAC1, MYL12B, CLIC5, CDK11A, WHRN, BCAR1, RETREG2, PARK7, TAF5, SEPTIN9, ATR, F2R, WAS, ACTN4, KCNJ15, CAMK2A, MKNK2, MYH1, PIK3CB, BUB1, CERK, RBKS, ECT2, DLG5, MYRIP, SOS2, PIM2, MYH7B, VAV2, CDC37, TMEM63B, CLEC16A, PHKG2, DBN1, DIAPH1, PFN1, UACA, VAV3, CEP72, GNA13, SKA1, DLG4, SEPTIN1, MYH9, FSCN1, ROCK2
Column: 41467_2017_1147_MOESM6_ESM.xlsx-SupplementaryData-4-Supplementary_Data_4_List_of_the_mitotic_cell_mechanics_genes
Caption: From the 1013 esiRNAs tested, we found 13**4**  Supplementary Data 4

Genes (49): MYRIP, PARK7, CDC37, MKNK2, F2R, SEPTIN1, MYH7B, VAV3, TMEM63B, CAMK2A, RETREG2, ATR, PIM2, WAS, RBKS, PHKG2, VAV2, PIK3CB, CLEC16A, CHRM3, SOS2, SKA1, CERK, KCNJ15, CEP72, ROCK2, PFN1, CYFIP1, TAF5, GNA13, CLIC5, MYL12B, CDK11A, ECT2, DLG5, SEPTIN9, ACTN4, BCAR1, RAC1, MYH1, DBN1, FSCN1, MYH9, DLG4, DIAPH1, BUB1, UACA, WHRN, FGF2
Column: 41467_2017_1147_MOESM6_ESM.xlsx-SupplementaryData-4-Unnamed_1
Caption: From the 1013 esiRNAs tested, we found 13**4**  Supplementary Data 4

Genes (996): CMPK1, ARHGEF4, GNG12, CDC14B, PDLIM7, CELSR2, NME5, ANK1, PDXK, SLC6A7, NF2, MYO1B, PLK2, STK35, PIEZO1, CSNK2A1, SMU1, ATR, TNNC2, TAF1, RHOQ, MYO1D, KCNE3, CAMK2A, PDZD2, KRAS, SHOC2, ACTL7B, KIT, KLHL2, TSSK4, IQGAP2, PAK3, MAPKAPK3, MASTL, GAS2, MYOT, BCKDK, FLNB, PAN3, ITPK1, HDAC4, STK10, SCYL3, STK24, CDC42, EPHA3, CSNK1A1, MYBPC1, CLEC16A, FER, ARHGAP32, ARHGAP35, PANK3, SPHK2, VAV3, EMP3, INTS6, TJP1, PRKD1, FERMT2, MYL2, MYO1A, RAB38, CCDC9, ITGB5, DCTN3, MYL9, CSNK1G2, TLK1, WHRN, CDK20, MYL1, ARAF, BIN1, SLC38A2, MPP4, MITD1, TK2, UACA, MTCL2, MYO3B, EMC3, MYL12A, ARHGEF12, PEAK1, MYH15, PCK1, PHF6, CHRM2, PKLR, ESPN, RALB, SIK2, IRAK1, C1orf74, NUDC, MAP3K7, ACTR10, VAV1, TRIM24, FGF7, MTSS1, MYOZ2, TMSB4X, MYO10, FLT3, CSK, DYRK1B, STIM1, DLG4, LRRCC1, CTNNAL1, NEK11, ACTR1A, SPTB, PGK1, CILK1, CHMP3, QTRT2, PKD2, SEPTIN6, MAEA, KALRN, PIK3C2G, FGR, MYO5C, PLPP2, F2R, MYO5B, ITGA7, CDK7, PAK4, EPHA4, RAD18, MYL4, EGFR, ETNK1, MUSK, TRPC4, SLC39A1, RPA1, TLK2, WASF1, TP53RK, SLC2A2, SLC30A5, CHEK2, GTSE1, SLC28A3, DLG5, CAMK1D, TK1, DIAPH2, TKFC, NHERF1, DGKQ, MAP3K13, HAX1, ITGA3, RPS6KC1, FGF10, SPTA1, PRKAG1, CACNA1B, STAG2, GK2, EPHA2, AMHR2, MYO18A, PFN2, ADD2, ITGA4, ITK, PDLIM5, FGF2, MLPH, KCTD5, CHRM5, MARK1, ERN1, CFL2, SLC33A1, CYB561D1, XYLB, DAPK1, GRK6, TRPM7, PRKAR1B, PMVK, PHKB, SOS1, PGK2, SLC12A7, RPS6KA2, MAPK14, MRAS, PDK4, MOS, PIK3R4, STK17B, MAP3K12, CDK18, ULK3, NEK5, CDC7, LYPLAL1, PDIK1L, CNOT2, DCLK3, FYN, AQP3, RPGRIP1L, RAC1, PRKCD, AK6, CDK8, USH1G, AIF1L, TIAM2, MYO1G, CLCN3, AQP9, GSN, PIN1, MAP3K19, SKIC8, ITGB1, CEP72, SNCA, MAP3K21, TMOD3, MYH9, CAPZB, SEPTIN7, FGFR3, ITPKC, ITGAL, IP6K1, CAMKV, SLC2A3, NDUFA10, DNAJA3, BRD4, TMOD1, LAMP1, PFKM, ITGAD, ADK, MYL3, PKDCC, ACTN1, AAK1, CDC42BPA, SLC16A12, KIZ, PARK7, PIM2, CKM, ACTN4, TLN2, SLC20A2, HK1, RYK, FGFR4, SHROOM2, NCKAP1L, MAP3K2, TNNI1, ITPKB, FGF14, PI4KB, SEPTIN11, PRKAR2A, MAP3K14, PDGFRB, EIF2AK1, SEPTIN9, ZNF174, TPM1, RPS6KA3, ABRA, ACTR2, PRKAG2, FLOT2, TRIO, NEK9, SEPTIN14, ITGB7, MYLK3, CHEK1, MTOR, RDX, CDK4, BUB1, ACVR2B, KNSTRN, PAK1, PSTPIP1, MYO16, DCLK1, CDK19, AK4, H1-0, LCK, PIK3CG, TSC1, DGKD, MSN, SLC2A14, PRKAA1, SLC9A1, WNK4, FHL2, IRAK2, ALMS1, MYL6B, NIM1K, ADGRA3, PRKAA2, PIK3C2A, STK39, CDKL5, IP6K3, PRMT5, SPHK1, WEE1, PDGFA, CALD1, SGK3, IGF1R, ATP1B2, PIK3CD, LRR1, SYNPO, HCK, SHPK, CDK16, CDK12, ITGA11, NLGN3, POLR3K, CLASP1, PXN, ULK2, PRKD3, TRPV6, MAP2K4, MINPP1, CDK13, AURKB, MAPK3, PIKFYVE, WNK3, CDK1, BCAR1, SPTBN5, ADCK1, ACVRL1, PDK1, PRKCH, CLK4, LATS2, ERBB3, MYOZ1, ZNF74, EPHA1, NEK7, SPTBN1, CTTNBP2NL, KNCN, GSK3A, STC1, FGF9, EVI5L, ARPC5, VRK2, PBK, MYH7, CDK10, CDC42BPB, SELE, LRRK1, TTBK2, SPRED2, TAOK1, TNNT1, ALDOA, ACTR1B, KCNH7, TNNI2, SGK2, MLKL, SLC39A11, SEPTIN3, NAA50, MAP2K5, FLNA, EDA2R, CAPZA1, MKNK1, STK32C, SLC20A1, LIMA1, ADCK2, EEF2K, MYLK2, RAPGEF4, RPS6KA6, CAPG, PIP4K2C, ABI2, PDGFRA, RPS6KB1, BAIAP2, HNRNPH2, SRPK1, WASF2, NRBP2, ITPKA, GNA12, DYRK3, DCK, CDC42EP4, CLCN5, RIPK3, ACTN2, LLGL1, HUNK, TNNT2, MYO3A, GALK2, PIP4K2A, PIP5K1B, FGFR2, PLK4, DGKG, CAPZA3, CERK, GRK4, SLC1A7, SNRK, CCT2, ACTG2, MATK, TESK1, MYOM2, PRKCG, PRC1, MPRIP, TNK2, CTNNA1, ACTA2, TBCK, KCNN2, VASP, ITGA2, CTNNB1, MPP1, ARPC3, NUAK1, RIPK1, ACTB, SKA2, MAPKAPK5, DMTN, SLC16A6, TNIK, FZD10, CDH1, PCK2, SEPTIN1, MAPKAPK2, NEK8, DGKH, ACTC1, TAF5, RHOA, MARK3, EPHB2, MYH2, TRIB3, LIMK2, SLC7A5, SCYL2, LRGUK, BRDT, MAP3K5, EPB41, TAPT1, MYBPC2, KCNC4, PFN4, SLC39A3, NEK3, ZAP70, TNNT3, INSR, AK5, KCNH5, GRK3, EIF2AK4, PRKAR1A, KDR, PANK1, PXK, SLC12A6, PKNOX2, TMEM170A, WNK2, NLK, LIMK1, CORO1C, MYL12B, MAPK1, OXSM, ATP1A2, AKT1, ILK, PDLIM2, SRPK3, KPTN, PKN2, ALPK1, AVIL, RIOK1, CLIC5, PASK, SLC39A7, VPS18, NTRK1, TRPM6, ITGB2, DYRK1A, PDPK1, MAP3K10, CAMK2G, MAP2K3, FGF1, KAT2B, SLCO4C1, PKN3, FASTK, MERTK, CNN2, SLC4A1, RAB32, MYH14, HDAC6, MYL11, ITGA5, ITGAM, FGFR1, TANK, RAB11FIP1, SYK, PHKA1, FN1, AQP11, OXSR1, MAST3, TMSB4Y, EIF2AK3, AXL, ARPC1B, PSMD10, DPY30, ULK1, SEPTIN8, ATP6V1G1, CSNK1G1, MELK, STK40, STYK1, GABARAP, MAPK12, CHRM3, CLIC4, MAP3K15, PHKA2, SCGN, CD2AP, POLR2K, HNRNPH1, DSTN, LSP1, POLK, MAP4K3, STK25, FERMT3, EPB41L2, FN3K, TPM3, STK3, CKB, CLK1, BMPR1A, ITGAE, MINK1, CDK11A, TRIOBP, CRYAB, JAK1, VAV2, PINK1, PHKG1, AKT3, GRK2, MYL6, MVK, SLC6A2, ERBB2, MYH1, RIPK2, ARPC2, TBK1, TRPC6, TNNI3, BUB1B, SCYL1, HIPK3, CDKL2, PRKCI, SLC39A13, MAPK11, UCK2, ITGAX, CDC42EP1, MICALL2, ITGAV, SSH2, NME6, AKT2, TESK2, STK11, IRAK3, DYNC1LI2, NTPCR, LLGL2, RHBG, SOS2, APC, PSKH1, RSKR, SCNN1A, AK2, BMX, TNNC1, MYO1F, PALLD, DDR2, CAMK2B, NME7, MYO1E, CYFIP2, WAS, TWF1, FSCN1, MAP3K8, TPM4, DMPK, KCNJ16, TMEM63B, MAP3K3, MAK, NADK, EGF, LCP1, DGKB, AK1, SPTBN2, SEPTIN2, CDK14, TRIM33, GALK1, PALS2, STN1, STK32B, PLK1, MYO15A, RFK, MYRIP, C21orf91, PAPSS2, IKBKB, RPS6KA5, PRKCB, SLC4A1AP, MAPK9, SSH3, CORO2B, PPP1CA, ARHGEF2, CHKA, NETO2, KLHL20, CIT, GYS2, PRKCA, PTK2, HKDC1, TTK, FILIP1L, SORBS2, PTK2B, CACNB4, IQGAP3, WIPF1, GYPC, VCL, PRKACB, LANCL2, VPS11, DGUOK, TNNI3K, TEX14, ACVR2A, CORO1A, FHL3, CTNNA3, MYLK, AQP7, MAP2K1, GAK, CDC37, INPPL1, SLC40A1, PNCK, PGM5, PRKCZ, APBB3, PAK5, SLC26A2, SHROOM4, DGKI, PLEKHA7, ITGB4, YWHAZ, DIAPH1, HAP1, DGKA, PFKP, CD63, MYH7B, DLG3, RPS6KB2, DCLK2, MAP3K4, NRBP1, PIK3R5, FKBP15, ATP6V1C2, RRAS, CDK17, ACTA1, PKD2L2, FRK, UCKL1, MYBPC3, ROS1, PFKFB4, ITGA6, PRPS2, ABL2, GIT1, TRIM32, STK4, CAP1, PSKH2, LASP1, DOCK1, DTYMK, MAPRE1, WEE2, ITGA1, CDK2, MISP, NCKAP1, STK16, BMP2K, MAP3K1, MAGI1, MAP4K2, FGD1, STK32A, FGF12, MYH10, AMOT, ADD1, DGKE, MYH11, PFKL, JAK3, CAMKK1, TPK1, PRPS1, RPS6KA4, ECT2, LRRK2, SEPTIN5, TPM2, VRK3, OPHN1, PLXNA1, ACVR1B, MAD2L1, PIK3C3, PKM, PDK2, WNK1, PFKFB2, ITGA9, FZD7, FAM107B, SLCO2A1, CSNK2A2, ANKK1, CRKL, HERC2, AGK, CROCC, WASL, ANLN, PRKX, PIK3CB, RNASEL, CDK9, HSPA14, MYBPH, SORBS1, MAPK6, TEC, PDK3, SSH1, KCNJ13, SGK1, ACTG1, MYH3, CAMK1, ABLIM1, NEK2, TGFBR1, NEK10, FLT1, GNE, FGGY, STRADB, CDKL3, BMPR2, DCTN2, GSK3B, CAMKK2, RIPK4, TAOK2, TEK, KIF23, MYL7, EZR, COASY, ATM, STIM2, CAMK1G, ROCK1, ROCK2, SLC38A7, MYO1C, IP6K2, MAGI2, HRAS, RBBP9, RETREG2, PIK3C2B, ARHGEF7, PAK2, SCN2B, KCNH6, MAPK8, F2, PRKAB2, PARP10, ERN2, PFN1, TRIM28, ALPK2, STK17A, NUAK2, FERMT1, GAS7, UBE2C, SKA1, FCSK, DIAPH3, CEP76, CEP120, ARHGAP6, MAPK15, PHKG2, CLCN2, TJP3, NEK6, HK3, AK3, MYOM1, PFKFB1, DBN1, DLC1, KCNJ15, PRKD2, AK9, ACVR1, SLC22A3, FES, RPS6KA1, PIP5K1A, TTLL12, EPHB4, SEPTIN12, FAM156B, CHKB, PRP4K, SLK, TNK1, SEPTIN10, SMG1, AK7, CALML3, CHRM1, IFT88, PIK3CA, CDKL4, AIFM3, ALDH18A1, MKNK2, CASK, NFE2, GJB2, NTRK3, SH3PXD2A, MPP3, MYO9A, MYO18B, NRAS, FXYD2, MAP4K1, RIOK2, CNBP, FGF11, MET, COBLL1, RAC2, SRPK2, TJP2, RTTN, HAUS1, BMF, ITGB6, CSF1R, SLC12A9, ACTR3, TRIB1, RBKS, GNA13, DYRK4, MST1R, CTNNA2, NEB, STX1A, DAPK2, ROR1, ADAM17, KCNK1, PPP1CC, STK26, AMPH, FGF5, IQGAP1, CRK, BCR, PI4K2B, KCTD14, RIOK3, RAF1, RACGAP1, PALS1, ITGB8, TXK, KCNE2, PRKCQ, NPR2, KCTD10, MAP3K20, CAPZA2, ARHGEF6, PRKAR2B, CDK6, ABCC1
Column: 41467_2017_1147_MOESM3_ESM.xlsx-SupplementaryData-1-Unnamed_1
Caption: Next, we sought to screen the mitotic-specific mechanical phenotypes of greater than **1**  Supplementary Data 1

Genes (1006): MAP4K2, PRKX, GIT1, AK4, PIK3C3, KIF23, LANCL2, PIK3R4, PPP1CA, MYRIP, MYL1, MYL6B, F2, PALLD, MERTK, EIF2AK4, EZR, CDK17, PDGFRB, ADCK1, UACA, DGKA, MAPKAPK3, CHKB, IP6K2, NEK11, TPM2, CAPZA3, NLK, TNNI2, MAPK1, RNASEL, BMPR2, ATP1A2, MYO5B, ITPKB, RPS6KA1, SLC1A7, CMPK1, NME7, FRK, DMPK, WEE1, NEK5, PFKL, SCYL1, ITGA11, FAM156B, CLK4, CDK10, GJB2, DLG5, STYK1, SSH3, CTNNAL1, CDK7, RAC1, CLCN3, ITPKA, RPS6KC1, EPB41, AIF1L, PFKM, ITGAD, HSPA14, ERBB3, CHKA, FILIP1L, TRIM33, PFKP, ITGB1, MYBPC2, PRKAG1, SCN2B, CHMP3, MYOM2, RHBG, MAPK3, HNRNPH2, PRMT5, PRKAB2, VRK2, HKDC1, RPS6KA3, MYH3, MAPK14, ROS1, TRPM6, ITGA2, WASF1, DYRK3, SLC2A14, TGFBR1, CHRM5, SCYL2, WNK1, KDR, PKLR, PRKCH, AK3, ADD2, SGK2, PFN4, TJP3, ABLIM1, CSNK1G1, PNCK, FGD1, DMTN, VAV1, CKB, DSTN, ITGAV, STN1, PHF6, RAC2, CDC42, UCK2, FLNA, ROCK2, CAMK2A, SEPTIN10, ITGA5, CHRM2, SRPK1, FHL2, DGKE, SLC2A3, PRKAA1, IGF1R, RIOK2, MPP1, CDC42EP1, TRPM7, CDK2, CFL2, RBKS, FGFR4, RETREG2, EGFR, UHRF1, SMU1, MYL11, MAP2K5, RALB, SPRED2, STIM1, OPHN1, ARPC5, KLHL2, SYK, MAP2K4, RIOK3, CAMKK1, IFT88, DDR2, AKT3, STK4, LIMK2, DCLK3, TAOK2, MAPK15, IRAK3, TPM1, ARHGAP32, CORO1C, TRIOBP, STX1A, TMSB4X, MUSK, ADK, PLK4, CAPG, SPHK1, MYLK, RAPGEF4, WIPF1, LRRK2, PFN2, PFKFB2, PRKACB, MLKL, PAK2, PRKAA2, SPTBN2, FHL3, FGF14, TNNI3K, TESK1, WHRN, SLC12A6, RPS6KA4, VCL, TLN2, MTSS1, WNK4, IRAK1, TEC, FKBP15, ITGA7, TMOD3, TNNC2, ARHGEF6, STK32B, PIK3R5, PDGFA, PXK, HDAC4, SMG1, ARHGEF7, FGFR2, AKT1, FGF10, LASP1, MYOZ1, STRADB, MYO18B, SLC33A1, WASL, VASP, SLC40A1, MASTL, ADD1, ACTG2, TBCK, MYH2, ANKK1, FAM107B, PSKH1, CLIC5, RPS6KA2, TMEM63B, STK35, KPTN, PIM2, AK7, PHKA1, ACTN4, SEPTIN9, MPP3, SLC39A3, GAS2, CDK13, SRPK3, PASK, AK2, CALML3, ARHGAP35, EPHA4, FLNB, FERMT2, TTLL12, SEPTIN12, PRC1, KCNH7, EGF, ABCC1, MYBPH, VAV2, PDK2, CSNK2A2, MYO1C, ATM, PANK3, FLT1, PKNOX2, PXN, ITGB4, MAPK9, MYOZ2, BUB1, PDXK, EPHB4, CERK, MPP4, PIK3CG, BMPR1A, MRAS, CYFIP1, GSK3B, IKBKB, DGKI, CAP1, CCT2, HERC2, CTNNB1, MYL7, PLK1, CILK1, ACTR10, PAK3, HAUS1, CIT, RHOQ, MITD1, ABRA, MAP3K14, ACTR1A, TP53RK, FCSK, TPM3, RFK, ITGB5, TRIO, MAPKAPK2, MYO18A, IQGAP2, ACTR2, FGF7, PI4KB, CDH1, SLC12A9, CSNK1G2, TRIB1, MAK, FGR, PSTPIP1, STK32C, KNCN, PRPS1, MAP3K20, PARP10, SLC22A3, SLK, ARPC3, CCDC9, RPA1, SNRK, ACVRL1, MAPK11, LLGL2, FGF2, RSKR, PRKCD, FSCN1, DGKD, MYH1, CD2AP, MYH14, CELSR2, GSK3A, MAPK8, LSP1, PKN2, KALRN, DGKH, TRIM32, PHKG2, CORO1A, GRK4, MYO1D, NEK2, ITK, CDKL5, KCNN2, MST1R, ACTR1B, PLK2, ACVR1, CTNNA3, STK24, GNG12, MKNK2, MYO15A, CNBP, RAD18, LAMP1, FGF9, PDLIM2, SELE, MAGI2, MINPP1, VAV3, FN1, BMF, PRKCZ, STK39, SLC7A5, CAMK2G, TRPC4, JAK3, SLC4A1AP, LRGUK, OXSR1, KCNE3, CDK8, HRAS, SEPTIN8, EIF2AK3, HDAC6, MATK, CASK, NEK8, TIAM2, NEK7, MAP3K7, MYO5C, RPS6KA6, TEX14, GNE, MAP3K1, MYO3B, GAS7, SIK2, RIPK4, ALPK2, PRP4K, ARHGEF12, SLC20A2, ACTA2, PRKD1, CDK9, RPS6KB1, MYL12A, DYRK1A, NEK10, GALK1, MYO1F, MICALL2, DNAJA3, CSK, LYPLAL1, RPGRIP1L, CDKL3, NXF2, NRBP2, AQP7, MYO15B, TAOK1, MYH9, ARPC2, CTTNBP2NL, CDK4, DCLK2, SEPTIN5, GAK, ACVR1B, INPPL1, ITPK1, ARHGEF4, ATP1B2, PTK2B, PAPSS2, WEE2, PHKA2, EMC3, SEPTIN7, NTPCR, ACVR2A, NDUFA10, MAD2L1, TLR9, BIN1, TNIK, PLXNA1, DAPK1, STK11, QTRT2, SEPTIN3, WNK3, RPS6KA5, PANK1, FGF1, STK32A, DYNC1LI2, SLC20A1, BMX, CDK19, SEPTIN1, PRKCG, MYH7, ATP6V1C2, TNNT1, CSNK2A1, MAP3K10, STK10, GRK3, NFE2, ACTC1, MYL6, DGKG, AMOT, TNNT2, MET, SHROOM2, FYN, PHKG1, CLK1, KCTD10, MYOT, PI4KA, ZNF174, DYNLL2, NEK3, SSH2, DAPK2, NUAK1, TANK, ITGB7, PIK3C2A, MAPRE1, MYL9, TPK1, GYS2, ITGB2, AVIL, CTNNA2, TRPV6, LIMA1, AURKB, PKN3, HCK, STK40, GSN, CDK6, PFKFB4, CD63, MARK3, SPTB, NRBP1, RIPK1, MLPH, DCTN2, SEPTIN14, SKIC8, MAP3K4, NUAK2, MAPK12, PBK, PDK1, PRKCQ, AGK, PDK4, TJP1, PDIK1L, PFKFB1, ANK1, PRKCI, GYPC, TNNC1, SYNPO, POLR2K, AK5, SGK1, CYB561D1, NRAS, SCGN, SCNN1A, FGFR1, STK26, FGGY, ZNF74, RBBP9, CHRM3, NIM1K, HAX1, PRKD2, PGK1, ACTN2, SPTBN5, IQGAP1, PDLIM5, BUB1B, SLC39A13, SLCO4C1, STIM2, PIP4K2A, CLCN5, MYOM1, PIP5K1B, MAP2K3, MYL2, RAF1, CHEK1, DBN1, TNK2, TK1, DCTN3, NEB, MYL12B, CLEC16A, UBE2C, CHRM1, KCNJ16, TEK, PSKH2, MAP3K15, PKD2L2, BCKDK, TAF5, MTOR, GALK2, CDK12, PRKD3, TMOD1, POLR3K, LRRCC1, SNCA, OXSM, HK3, ITGAE, MYLK2, ANLN, VPS18, PDK3, AK1, CDK1, JAK1, MARK1, ACVR2B, FGF5, MYO16, PAK5, C21orf91, PFN1, MYH10, POLK, SGK3, CYFIP2, PCK1, ABL2, EPB41L2, PCK2, SRPK2, PIK3C2G, ADCK2, FGF12, PSMD10, CDC42BPB, MYL4, EPHA3, PDPK1, LATS2, CACNB4, ERN2, PAK1, SLC39A11, SKA2, LRR1, CAMK1G, MAPKAPK5, CAMKV, DTYMK, TRIM28, PIK3CA, IP6K3, SLC2A2, ACTN1, ARHGEF2, TLK2, NF2, NTRK1, KCNH5, TK2, MARCKS, PAK4, IP6K1, ALDOA, CEP120, ITGAX, TTK, PRKAR1B, MAP2K1, NAA50, AAK1, MSN, PLEKHA7, ILK, ULK1, PGK2, BCR, HK1, DLG4, BCAR1, TMSB4Y, BMP2K, MYLK3, RRAS, SHOC2, MYBPC3, RTTN, SORBS1, DIAPH2, TAF9, CAPZA2, FZD10, LLGL1, RAB38, USH1G, INTS6, STAG2, COASY, TXK, CRK, CSF1R, EDA2R, TNK1, LCK, RIPK3, DCK, MYO1B, EIF2AK1, ITGA1, ABI2, SLC16A6, ALPK1, PRKCB, PRKAR1A, EMP3, CDKL4, SLC38A7, INSR, DLG3, TNNT3, SLC30A5, SPTA1, FLT3, SLC9A1, RAB11FIP1, CRKL, CROCC, CTNNA1, NHERF1, CLASP1, KAT2B, PIKFYVE, MTCL2, PIK3C2B, AQP11, DCLK1, PLPP2, NCKAP1, SPTBN1, TPM4, CDK20, PAN3, ACTR3, FGFR3, CDC42EP4, AK9, MISP, TRIM24, DGKQ, ITGAM, FES, CALD1, AKT2, LRRK1, AQP3, CAMKK2, HNRNPH1, CLCN2, COBLL1, RYK, MAP3K12, NLGN3, MYO10, ADGRA3, CDKL2, TLK1, ALDH18A1, ITGA9, MAP3K8, BAIAP2, KCNC4, NEK6, ITGAL, PDLIM7, KLHL22, SH3PXD2A, TSSK4, MAP3K13, NCKAP1L, CEP72, NPR2, STK16, MAEA, ETNK1, KCNE2, ITGB6, MAP4K1, APC, SKA1, CAPZB, DGUOK, SLCO2A1, KCNH6, NME4, PRKCA, CKM, MKNK1, DGKB, RACGAP1, MYO19, BRDT, PGM5, GTSE1, PRKAR2B, MYH15, SLC28A3, UCKL1, PKD2, PDZD2, NUDC, TESK2, SCYL3, PIN1, XYLB, CDK11A, NTRK3, PIP4K2B, ACTA1, AQP9, CDC14B, ROR1, CDC42BPA, ITPKC, SEPTIN6, VPS11, STK17B, FN3K, APBB3, MOS, CORO2B, CLIC4, ROCK1, PI4K2B, ATP6V1G1, ITGB8, TNNI3, PIK3CD, GRK6, PPP1CC, ULK3, DYRK4, H1-0, TAF1, PRKAR2A, CNOT2, NADK, TBK1, CSNK1A1, ADAM17, LIMK1, TSC1, TAPT1, KNSTRN, HIPK3, RAB32, CDC37, ULK2, CDK18, KIZ, STK3, CACNA1B, MVK, ARPC1B, DOCK1, MAPK6, ESPN, SSH1, STRADA, SLC26A2, MAGI1, AXL, WNK2, MYO1E, KCTD14, MYO1G, TWF1, KRAS, CEP76, WAS, DLC1, LCP1, MYH7B, STC1, CDK16, YWHAZ, GK2, PIP4K2C, RIOK1, LYN, FMN1, DYRK1B, SLC38A2, AIFM3, NETO2, WASF2, MPRIP, SHROOM4, DIAPH3, ARHGAP6, PRKAG2, MYO1A, FERMT3, CAMK1D, KCTD5, FGF11, RIPK2, PRPS2, ARAF, TRPC6, SHPK, PIEZO1, CAMK2B, TTBK2, ITGA4, KCNJ15, FXYD2, EEF2K, HUNK, SOS2, SORBS2, KCNK1, MYO3A, MAP3K2, SPHK2, EPHA1, FER, ALMS1, HAP1, ACTG1, KIT, ITGA6, MYBPC1, DPY30, CAPZA1, MAST3, MINK1, NME6, VRK3, SLC12A7, PKDCC, EVI5L, MAP3K3, CAMK1, TMEM170A, TKFC, GRK2, CDC7, STK25, MYO9A, ERN1, EPHA2, PEAK1, PTK2, MAP4K3, IRAK2, GABARAP, PIK3CB, AMHR2, SEPTIN11, NME5, MAP3K19, ACTL7B, ITGA3, SLC39A7, FZD7, KLHL20, CRYAB, F2R, KCNJ13, IQGAP3, EPHB2, CNN2, C1orf74, SLC39A1, SLC6A7, NEK9, PALS1, PKM, ERBB2, ECT2, MYL3, RDX, MYH11, MAP3K5, SLC16A12, PINK1, TNNI1, PIP5K1A, STK17A, RPS6KB2, DIAPH1, SOS1, PHKB, SLC4A1, ACTB, GNA12, BRD4, ATR, FASTK, CDK14, GNA13, TJP2, FERMT1, AMPH, RHOA, TRIB3, MELK, CHEK2, SLC6A2, PMVK, PDGFRA, ZAP70
Column: 41467_2017_1147_MOESM3_ESM.xlsx-SupplementaryData-1-Unnamed_2
Caption: Next, we sought to screen the mitotic-specific mechanical phenotypes of greater than **1**  Supplementary Data 1

Genes (41): LRR1, CDK19, MAP3K20, FAM156A, NTPCR, CDK14, MTOR, PIP4K2B, FERMT2, AK9, IP6K1, PIKFYVE, EMC3, NAA50, CDK16, PIEZO1, SKA2, IP6K3, SIK2, STRADB, FERMT1, SHPK, NIM1K, MAP3K19, CDK20, DCLK1, KNSTRN, MISP, MTCL2, HAUS1, EZR, CDK13, DYNC1LI2, PKM, DMTN, CDK18, IP6K2, CDK12, ARHGAP35, PIP4K2A, CDK17
Column: 41467_2017_1147_MOESM3_ESM.xlsx-SupplementaryData-1-Unnamed_3
Caption: Next, we sought to screen the mitotic-specific mechanical phenotypes of greater than **1**  Supplementary Data 1

Genes (134): MYH7B, PALLD, CEP120, WNK1, RAC2, PCK2, STYK1, SORBS1, SLC33A1, PRKAR2A, MYBPC1, LCP1, ECT2, MTOR, NTRK3, VAV2, CKM, RAC1, F2R, MAP3K2, PRKCG, PIK3CB, DBN1, AK7, IP6K3, PINK1, GNA13, VAV3, CDK8, CLIC5, PDZD2, CDC37, DLG5, CLCN2, NF2, MTCL2, SLC39A1, PCK1, MKNK2, CDK11A, GALK2, MYH7, VCL, SPTBN2, CDK18, CDC42BPA, ROCK1, SEPTIN9, PHKG2, PRKCD, LRRK2, CAPZA2, MYO1F, SEPTIN8, TRIO, PIM2, RSKR, BUB1, STK17B, ACTN4, ACTN2, ILK, MYRIP, PKN2, CEP72, BAIAP2, MYH1, PLEKHA7, PIP4K2A, ATR, TAF5, KCNJ15, SKA1, MYO3B, PARK7, WEE1, TMEM63B, ROCK2, DNAJA3, PFKFB2, SEPTIN1, CYFIP1, CAMKK1, RFK, JAK3, KRAS, EZR, RETREG2, KCNE3, MAPK6, CLEC16A, AK1, FGF2, ADD1, DIAPH1, CERK, BUB1B, FSCN1, PDLIM5, ESPN, AMOT, NUAK1, RBKS, FERMT3, MPP1, MAP4K2, BCAR1, PDGFRA, MYL12B, SEPTIN5, CHRM3, MYH3, GAS2, TMEM170A, MYL9, DLG4, TNNC2, MAP3K8, MYL1, CAMK2A, PFN1, ABRA, UACA, WHRN, SLC20A1, CORO2B, SRPK2, PRKAR2B, STK32B, WAS, MYO1G, SOS2, MYH9, C1orf74
Column: 41467_2017_1147_MOESM5_ESM.xlsx-SupplementaryData-3-Unnamed_1
Caption: From the 101**3**  Supplementary Data 3

Paper: PMC5668354
